Gene lists read by software from the paper's tables and supplementary files (Rummagene). Names were converted to human gene symbols, whatever the organism studied; row order is not kept.

Genes (22): PALD1, RASL10B, EDA2R, PFKFB3, ZNF853, MAN1C1, SMAD7, ABCC4, FMNL3, CDK5R1, TMIGD2, TGFA, FBLN7, CSPG5, MMP28, PTK2, DACH1, RLN1, PTPRK, ADAMTSL2, DCANP1, TIPE1
Column: pone.0140049.s007.xlsx-Unstimulated_DE_genes-Down-regulated
Caption: 87 genes were differentially expressed of which 63 were up-regulated and 24 down-regulated (see **S4 Table**)  Pathways identified by GOSeq as significantly enriched for genes differentially expressed in our PMA stimulated samples.(XLSX)  Click here for additional data file

Genes (60): ETV7, TPGS1, PDCD1, NICOL1, H2BC12, CDCA8, SLAMF1, TRIQK, SLC5A3, WHRN, LYAR, SYN1, FCER2, CST7, MFSD2A, TOP2A, GZMA, CEBPD, ADM, ANTXR2, CDC20, AGPAT5, SLC1A1, KLRB1, NPC1, GRAMD1C, CD70, SPINK1, FAM110C, CLEC2B, LGALS3, ADAT3, HOPX, CD63, PCLAF, NSG1, ESM1, OAS1, CCNB1, TIMP1, NME2, GZMK, ECT2, STON1, MELK, SLAMF7, IL18RAP, PRG4, ZNF296, JAKMIP2, CLEC12A, RDH10, SLC39A10, RBBP8, TMEM255A, H2AC6, KCNK5, DTHD1, JAML, TRIM69
Column: pone.0140049.s007.xlsx-Unstimulated_DE_genes-Up-regulated

Genes (98): CCL1, ZEB2, SLCO4A1, CCL3, SLC2A1, ACOT7, CCR1, MCOLN2, NIPAL1, IFNG, IL2RA, SKIL, KCNK5, BACH2, IL33R, MAP3K8, TFRC, GZMB, BATF, LEF1, ZNRF1, PRDM1, AURKA, HBEGF, DUSP6, PDCD1LG2, PTS, GEM, EEIG1, RGS1, MAML3, CISH, BCL2L1, ASB2, TNFRSF4, TNFRSF18, IL15RA, TNF, NFIL3, G0S2, NT5E, MYB, SMAD7, CTH, SARAF, TGFBR2, BHLHE40, LTA, TNFRSF8, CD27, SLAMF7, SOCS1, FES, SBK1, IRF2BP2, BCL9L, LIF, ITPKB, LRRC32, BATF3, LMNB1, ANKRD55, GPR171, CSF2, DAB2, ZBTB32, CCL4, PLAGL2, IL3, CD101, ADAM8, FRMD4B, QPRT, IL18RAP, YPEL2, FGD3, IL16, JUN, MFSD2A, IL12RB2, NME1, IZUMO4, HK2, FCMR, GIMAP1, CD274, CCND2, IL4, OSM, NAMPT, TSPAN2, NEURL3, ACVR2A, TBX21, MAF, TBC1D16, ID3, DDIT4
Column: pone.0140049.s011.xlsx-S8_Table_xls-PROBE; pone.0140049.s010.xlsx-Sheet1-Gene
Caption: amplified by various downstream regulatory circuits in this cell type (mouse CD4SP thymocytes). (See **S8 Table**)  GSEA comparison table listing Vahedi et al gene set comprising BACH2 super enhancer regulated genes in CD4 T cells compared to our differentially expressed genes following stimulation with anti-CD3/CD28.(XLSX)  Click here for additional data file

Genes (374): NEBL, GIMAP2, ABLIM1, HEY2, WNT10A, BNIP3L, SPIB, QPCT, VASH2, LYZ, MYOM2, CCL24, IL7R, KCNJ15, CD180, LYPD3, MAP3K1, CTSF, PIK3IP1, RIN3, SDK2, IL17RE, NLRC3, ZNF483, SKIL, KCNK7, ABHD4, GAREM1, ID3, HDAC5, NUAK2, PLD4, SUN2, MAML2, GPR146, CCR9, KLF7, EEIG1, YPEL4, MBOAT4, STEAP4, SIRPB1, RFX2, KLRG1, COLEC12, IGF1R, CHMP7, PAQR8, ST6GALNAC2, TMIGD2, TCL1A, CSF1R, PLEKHO1, LDLRAP1, PTPRO, GRB10, DPYSL3, DRC2, RASGRP2, EFHC2, LPL, KBTBD11, ERP27, TDRD6, IGSF6, ERBB3, CD52, PITPNM2, BEND5, DACT3, SHISAL2A, PRRC2B, SIAH3, BAIAP3, ZNF516, ZNF318, BACH2, FXYD1, ADA2, CDK5R1, CFAP184, TRIM2, CD9, TLE3, TSPAN14, TCF7, CLMB, SESN1, PRX, SERPINE1, ARAP3, ZBTB10, ZBTB18, NOL4L, CRACDL, CNOT6L, PDE7A, AQP3, SLC40A1, TAMALIN, TSPAN2, ATG14, CHGB, ABCB4, ZNF610, ZFYVE9, P2RY6, ZFP36L2, PALD1, MYO7A, GABARAPL1, RGMB, SEMA4C, SLC16A10, BCL11A, AMIGO1, TGFBR2, FBXO32, TLE2, LRRK1, GDF10, WNT7A, PBXIP1, SYK, LIME1, GPNMB, NT5E, CYBB, ITGB5, SELENOM, GAL3ST4, NHSL3, C1orf162, AHNAK, CDC42BPG, IRF2BP2, AKR1C2, FMNL3, DPEP2, ANKH, AXIN2, TLE4, IL9R, SIRPG, CYP27A1, ARRDC3, SNX30, NCF1, LONRF2, YPEL3, CAMK1D, REEP2, EPHB6, PHLDB3, SLC43A1, GPA33, LAPTM5, GTF2IRD1, CYTH3, ZSCAN18, OLFM2, GRAPL, CELA1, TLR6, MRC1, SULT1B1, ALDH2, TMEM229B, ERBIN, FRAT1, DNAH6, CD101, SARDH, DPF3, TMEM204, TBL1X, SELENON, PTCH1, EPHX1, IDS, C11orf21, KCNMB3, TAS1R3, DSC1, CD27, BBC3, PITPNC1, TMEM245, PTPRJ, RNF166, TCP11L2, CTSW, MAN1C1, SULF2, TSC22D3, SLCO3A1, IL16, CEP68, AKR1C3, NHSL2, ACVR2A, CRIP1, PER1, NRCAM, LILRA4, FRAT2, LY9, NELL2, GSN, ACE, AKR1C1, DEF6, FBLN5, ICOSLG, HPCAL4, HVCN1, PGLYRP2, PYGM, ADAMTSL2, HLA-DQB1, REPS2, GSDME, TGFBI, KLF2, SLC22A17, MYB, GRAP, SORL1, TBXA2R, BMPR2, TYROBP, ZNF853, SPON1, S1PR4, ZBTB20, PASK, CRIP2, PDGFB, PMEPA1, RHBDL1, BMF, SLC7A11, ITPKB, ZNF831, CD5, C16orf54, ITGA5, SPOCK2, RUBCNL, TMEM272, APBA2, CD96, LRRN3, JUN, SBK1, RNF175, GKAP1, BCL9L, PTGDR2, LSR, GLIS3, VSIG1, NTSR1, PI16, ARHGAP9, SLC11A1, ZNF835, PTK2, DAB2, ZNF667, IRS2, FXYD5, ADGRG6, SCNN1A, DGKH, IRAG2, TBC1D16, SPI1, A2M, ISM1, GEM, LOC728743, CD36, PLCD1, ARHGAP32, LEF1, P2RY10, SLC48A1, CLIC3, SERPINF1, FBXO34, PTPRS, CUEDC1, WHAMM, EPHA1, SLC25A53, PLLP, GIMAP1, FGD3, SMAD7, EEPD1, CD6, EPHA4, RASL10B, TTC28, RNF168, GLIPR1, ZNF229, ADARB1, LYSMD2, OSGIN1, MEF2C, TCF4, ST14, SERPINE2, TCAP, CRYBG2, ABCB1, RLN1, FBLN7, NKD1, ROM1, EVI2A, CR1, NCCRP1, PACSIN1, DEPDC7, PDCD4, LRP6, MMP28, KLHL24, TIPE1, ZNF563, OCIAD2, CFP, ZNF704, SH3RF3, PRKACB, EDAR, YPEL2, ADAM23, NOG, ARRDC2, PKIA, ANKRD55, SARAF, MTSS1, PPP1R2C, FXYD7, BTK, EVI2B, SCML4, GCNT4, TNFRSF10D, COL6A3, NET1, ZNF652, DAPK2, PLEKHA1, CSGALNACT1, FGF11, FCMR, ZCCHC12, MTUS2, SLC2A11, LDLRAD4, PLEC, FCGBP, OCM, WDFY4, MAML3, CST3, ZNF821, CAMSAP2
Column: pone.0140049.s005.xlsx-anti_CD3_CD28_DE_genes-Down-regulated
Caption: -3.4, Padj = 7.87x10-08. Differentially regulated genes in the anti-CD3/CD28 group are listed in **S2 Table**  Genes differentially expressed (up/down regulated in coeliacs) between cases and controls in our anti-CD3/CD28 stimulated samples.(XLSX)  Click here for additional data file

Genes (627): UEVLD, STIL, RALB, EMP1, NCAPH, ABI3, PC, TOGARAM2, RUMY2, IZUMO4, HIBCH, GINS4, CTLA4, CD70, IL13, PARVB, TNIP3, TUBG1, SLC25A43, TIPIN, GZMH, IL3, GALK1, MUC1, SLAMF7, GPR171, COA7, PDCD1LG2, MPST, TST, CCNE2, OGG1, ASCL2, TFRC, FAR2, SLC43A3, IL4I1, TUBB8, CBS, ATP8B4, NT5DC2, SHMT1, GNA15, ARSB, DCBLD1, BDH1, RRM1, CD320, C17orf58, COQ3, PCDH18, LMO7, RGS1, LRG1, POLD1, IFNG, MACROD1, C18orf54, TSPAN4, DDIT4, NETO2, GMDS, SLC46A1, GNGT2, ADAM8, LGALS3, AK4, IL15RA, KIF18A, CENPI, ST3GAL4, KIF11, PRSS21, P2RX5, EBI3, PTRH1, WDR76, CTSH, SCARB1, UBD, GSTCD, NME1, HRH1, LMNB1, FANCL, CPPED1, RAD51AP1, DMD, YWHAE, IL21, MYO1G, HDGFL3, PRC1, CD274, ENDOD1, ZNRF1, JPT1, FSD1, APOL2, RASL11A, DDIAS, SECTM1, MAD2L2, PLOD1, SOCS1, DNAJC12, STK3, CDCA8, CDCA2, EED, ZNF367, CIP2A, NIPAL4, POC1A, TTC7B, RAB19, KNL1, RNASEH2A, BLM, MCOLN2, CD72, NUSAP1, MTCL3, RBKS, CTTN, LSM2, GZMB, ACTRT3, CGREF1, NEFH, SORD, TNFRSF4, BATF3, ENPP2, B4GALT2, IL4, SLC25A10, PCBD1, ITPRIPL1, LEPR, GZMA, TNFSF9, CD226, CXCL9, DPP3, CASKIN2, FANCI, CLC, CDK2, BMAL2, TUBA1B, PTS, MCTP2, OIP5, INTS7, XYLB, PFKM, DLK2, TXNDC5, BRME1, SLC17A9, ECT2, CHPF, UNC13B, BRIP1, MAF, EML2, AURKA, BHLHE40, MAD2L1, PGAM4, ARHGEF25, DYNLT2B, BCL2L1, ID2, TNS1, FKBP7, CSF1, ACOT9, YRDC, ATAD2, TNFRSF8, ART3, CIMAP1B, GPR19, NUDT10, BAK1, PHLDA2, ILDR2, MMS22L, SLC29A1, ACOT7, RNF207, GJB2, PIK3R3, DLGAP1, NIPAL1, GDAP1, MERTK, CCDC51, FUT7, SPP1, SAP30, E2F1, NABP2, COPZ2, KIF24, CD80, CABLES1, CCL1, APOL1, CD33, SLC38A5, MT2A, BATF, PTMS, ZEB2, TTC38, CMC1, LAG3, NIBAN2, SETBP1, GALNT18, E2F7, NUDT6, RAB11FIP1, CHAF1B, HES6, RFC5, BRCA2, HK2, CIT, VSIG10L, TIMELESS, GLRX2, RFC3, SPATS2L, FABP5, MTFR2, HMMR, AIMP2, B4GALT6, ARHGAP11B, BOLA3, TIAM2, BRI3BP, FIGNL1, AUNIP, PSMG1, FBXW10B, ELOVL4, IQCK, CKS1B, FRMD4B, GLA, CD63, B3GALNT1, PCCA, EIF2AK2, KIF2C, SPECC1, SLC2A8, CCND2, KNTC1, AFMID, HMGB3, KIF23, GK3, PRDX3, CYP27B1, PLAGL2, DUSP6, RHPN2, SKA1, LDHA, IL17A, SRD5A3, GJB6, CHN1, CENPW, IL5, SEPTIN8, WEE1, G0S2, OSM, HASPIN, SPINK1, KCNH4, FZD5, TLCD1, CYP1A1, COMTD1, C12orf75, PHKA1, SLC4A10, CARMIL3, RBM44, GPR34, PRRG4, EPOP, TUBB4B, DSN1, TRIM25, MAPK11, TONSL, IGSF3, RBBP8, LHFPL6, SYP, OAS2, MTBP, IFT57, SMCO4, JAK2, MFSD2A, JAKMIP1, ANKLE1, MTHFD1, SACK1D, PGAM1, SERPINB6, AP1S3, UCK2, PLAT, FAH, AIFM2, NFIL3, DNA2, BCL2L14, HDX, BUB1B, NAT14, CORO1B, KCNK5, PRMT1, SOCS3, STRIP2, IMPDH1, ZPBP2, TESC, FSIP1, RASGRP3, OTOF, IL1R2, PACSIN3, EVI5, TRIP13, NRSN2, IL1A, TMEM97, SYTL3, MAP3K8, POGLUT2, RAC3, CDCA7, LIF, IL7, HSPE1, TOP2A, CBX2, DPP4, WDR62, C4orf46, TMPRSS3, ATAD5, RTN4RL1, MYL6B, TFDP1, HPSE, CALD1, SEPTIN3, LTA4H, SSTR2, KIF5A, POGLUT3, CDK1, POLN, ATP1B3, FBXO2, MZB1, PLK4, OAS3, SLC2A1, AOAH, AHCY, CDKN3, SPAG1, LAMP3, DTYMK, ERCC6L, RHEBL1, GNLY, CTH, ANTKMT, SAMD9L, DNAJC6, HMSD, CKS2, ZWILCH, ASIC1, CASR, AUH, IL32, CTDSPL, SAPCD2, TYMP, FES, RDX, SLC27A2, ZBED2, SUV39H2, NCR3, TERT, WARS1, SCFD2, C3orf18, TNFRSF18, SNRNP25, MARVELD1, EXOSC4, KCNK15, NUDT8, SEMA4A, POLE2, VLDLR, DPCD, ASRGL1, LAP3, RFC4, COL9A2, HYAL2, IRF5, SPR, DRC9, BUB1, FANCA, MAP3K20, IL1RN, GOLIM4, ELFN2, DEPDC1B, IFI35, CHRNA5, CPNE8, DYNC2I2, SLC26A4, EFCAB11, PRKAR2B, NUF2, PAQR4, HYCC1, ADAP1, DTD1, QPRT, MAOA, GINS3, PARPBP, CCNB1, TOR4A, ZGRF1, FGF2, CAMK2D, HSD11B1, IL2RA, ERI2, ASPHD2, ANXA4, POP7, ASPM, CHAF1A, TRAIP, MYOF, LRP11, SGO1, SIPA1L2, NAPSA, VSIG10, GBGT1, STAP2, CES4A, GLDC, LTA, SLC47A1, IL18RAP, IL12B, TMEM273, PDSS1, XIRP1, DIXDC1, FANCG, CCNB2, CEP55, GBP6, TPRG1, ABHD5, SGO2, ALDH1B1, EME1, DACT1, KIF20A, GALR2, TRIP10, SERPINI1, PSME2, PECR, CDKN2A, ITPRIPL2, IL12RB2, MPDU1, AMDHD1, OSBPL1A, CENPE, HSF5, ARHGAP23, NAMPT, NALF2, CYFIP1, TMEM106C, NTPCR, EGFL6, ASB2, SOCS2, HBEGF, SPINT2, NTHL1, WDHD1, CCL4, GPR161, TRIM69, VANGL1, CFB, CHMP5, GALE, UBE2T, PPP1R26, HSD11B2, HPDL, SLC35G2, MTHFD2, PRSS23, FBXO6, ASL, IL1R1, TBX21, ELOVL6, ESPL1, EOMES, PKD2, TCF19, CEACAM1, TRAF4, LGALS14, TUBA1C, MEX3A, TMEM198, LIMA1, NANP, PSEN2, AASS, IL23R, PRDM1, SPATA33, POLA1, OTUB2, GGH, GMNN, RASGRP4, LGMN, NCALD, GALM, LRRC20, LRRC32, RIMKLA, TUBB, HHLA2, RIDA, CENPP, NCEH1, IL33R, CCNE1, NEURL3, INPP1, HSPD1, CCL20, LRRC3, ZBTB32, ITGAM, CSF2, P4HA2, HELLS, ANKRD22, DYNLT1, CISH, DCLRE1B, PSMC3IP, CLIP1, FOXM1, TNF, FANCB, FEN1, PXDC1, CD38, FADS3, CHAC2, HROB, CENPO, CCR1, POLR3G, PRR11, METRNL, TLCD3A, UNG, PCTP, SLCO4A1, TPX2, LY6E, CCL3, IL6, RAD54B, ARHGAP11A, STIP1, GK, SLC37A3, POLR3K, GCNT1, IRF7, ANKRD13B
Column: pone.0140049.s005.xlsx-anti_CD3_CD28_DE_genes-Up-regulated

Genes (241): DUSP8, DEPDC7, AKR1C4, CENPW, ZNF165, IFNGR2, RASD2, TMEM268, FGF5, CHD2, RESF1, ZNF471, ALDH2, TLE2, RIT1, TET3, AGO2, SMC1B, TLR6, GCLC, SLC43A1, PHF1, PIWIL2, TNFRSF10D, ZNF256, GPRASP1, GABARAPL1, TPM4, TEX14, GPSM1, TYRO3, TLE3, STK26, MPEG1, ZNF483, SYAP1, BACH2, IRF2BP2, OLAH, RGMB, ATP6V0A4, CARS1, DLC1, DNTTIP2, RASAL1, KCNJ14, PDE7A, MYOM2, FOSL1, EZR, WNT9A, RAB25, TAMALIN, JOSD1, TXNRD1, PER1, EDA2R, GRB10, SERPINE1, KBTBD11, HSPA6, SV2C, SMCHD1, DGKD, BACH1, ZDBF2, BMP8B, PYGM, DNAJB4, FGFRL1, RASSF2, TNFRSF10B, PSAT1, ANKEF1, LYSET, CUEDC1, AKR1C3, SLC7A11, PTK2, ZFP69B, GCNT4, TSLP, HEY2, SREBF1, VPS37B, IGF2BP3, RELT, NBPF15, CDK17, GOLGA6L9, CDC50B, PHLDB3, PMEPA1, LONRF2, NAB1, BAIAP2, GCNT7, C1orf115, MATN1, SLCO3A1, CRB3, PPP2R2D, A2M, PALD1, SIK1, PPIF, ZNF516, TM6SF1, FHL2, MST1, CYSLTR1, MOAP1, ENTPD7, FBXW7, SLC3A2, FHIP1A, AEBP1, NLGN3, ISCA1, EBLN2, SLC5A10, ZNF549, MCEMP1, TSPYL2, TNXB, FOS, NBPF14, STKLD1, CLN8, IBA57, GLIPR1, NPAS2, TUG1, PLK2, IRF2BPL, SPDYE6, DONSON, HEPH, RAB3B, TGFBR3, TRIB3, STX1B, SULF2, SHISA4, KCNJ15, GALNT6, KCNK7, LPAR2, ZNF222, SEC14L2, GCLM, SH3BP4, ARRDC3, ABLIM1, ZNF684, WDR26, ZNF853, SDK2, AIF1L, HOXB9, HLA-DQB1, GABBR1, NFKB1, MAP1A, SRXN1, RIPK4, FLT1, TSC22D3, NPHP4, GSR, MUCL1, ARHGAP32, AVPI1, CLIC4, SOWAHC, CD101, SUSD4, LYPD3, KCNMB3, GOT1, KLF4, RUSC2, HLA-DQA1, CCNT1, TALDO1, FTL, STX1A, ZFP69, TKTL1, MIOS, ATG16L1, SLC35E1, CBS, ZNF331, SESN2, IRGQ, ZNF229, DUSP1, GPR183, GATA2, ZIK1, JMJD1C, IRS2, CHRNA10, ABHD4, SLC2A11, S1PR1, SACK1G, PHGDH, HOMER1, IRF6, CILP2, HOOK1, PNKD, PANX2, ZNF595, C6orf163, PROSER2, ZFR2, PWWP2B, AOC2, OSGIN1, ADM2, NID1, SPATA31G1, AKR1C1, EXO5, SLC22A23, NFYA, H2BC18, FTH1, EFNB2, LDLR, DCHS1, RNF39, BNIP3, ADARB1, RPS6KA2, DDX3X, ZNF263, ZNF274
Column: pone.0140049.s006.xlsx-PMA_DE_genes-Down-regulated
Caption: = 1.7x10-05. RASD2 is a GTP binding protein involved in the mTOR signaling pathway[33]. **S3 Table**  Genes differentially expressed (up/down regulated in coeliacs) between cases and controls in our PMA stimulated samples.(XLSX)  Click here for additional data file

Genes (1655): FZD5, ACADSB, FNDC9, ZBTB16, ACOT9, CBR4, HYAL2, PDE4A, CD82, TONSL, NICOL1, MYO18A, HOMER3, APOL2, IFI6, BLVRA, SUCLG2, PAQR4, SELPLG, IRF2, IVD, ZWINT, PRR19, IL32, TKFC, SDHAF3, ACP6, ORAI3, ETS1, COMMD3, IL17A, FGR, TOX, ADI1, RPS6KA4, EBI3, MSRB1, EML2, RAB27A, OXCT1, PARS2, BATF, CDKN1C, FAM221A, INVS, ZNF85, CIMAP1B, STARD8, VAT1, AMACR, FCRL3, RHBDF2, SLC25A22, SYNPO2, ZEB2, MYPOP, DENND2D, APOBEC3H, RCSD1, TRAFD1, PSEN2, CREBRF, NUBP2, DRC9, CARMIL1, PAFAH1B3, APOBEC3F, JAKMIP2, AKR7L, TMEM97, APOO, MMD, IFI35, CAT, GRAP2, PCBP4, LRRCC1, EEF2K, FOCAD, ATP7B, VGLL4, POLE2, BORCS6, GBP7, GYPC, HADH, COXFA4L3, BRIP1, CCR1, LTA4H, LILRA2, METRN, PGBD2, ABHD12, NUDT19, SPTSSA, ANKRD34A, HINT2, HSDL2, THAP11, LNP1, TCF19, TMSB10, DTNBP1, CHPF, BCAT2, IL15, GBGT1, BPHL, MAP3K3, TMEM109, CLYBL, PTPRM, S100A6, GIMAP4, FADS3, CAMK2G, PC, ARL6IP5, RIPK2, RIPOR2, NUDT8, PARD6A, SPHK2, BBS9, ESPL1, TRAPPC1, TOR3A, MEOX1, DRC4, MBOAT2, CCDC107, FAM217B, CD7, CD27, RNPEP, EXT1, IFI27L2, ZMYND8, LAMTOR2, ITSN1, ZNF441, RHOU, TMCO4, MTFMT, DSN1, NAALADL1, DUSP19, ATP23, PEBP1, AASS, BAD, G6PC3, ATP5IF1, IFI27L1, PROCR, NTPCR, WARS1, CMTM7, SLC27A4, PRRT3, MON1A, THNSL1, MCRIP2, LIMK1, PEPD, TNFRSF4, SAPCD2, KBTBD6, CSRP1, AHCYL2, TPM1, RASGRP4, TMEM106C, MICOS13, SHCBP1, UCK2, NLRC5, GCSAM, PLAT, IL1R2, GBA1, MGST2, CCDC24, RNF122, POLR3B, TXLNB, CCNE1, FKBP1B, ESYT1, PHETA1, HS1BP3, SLC33A2, EBPL, MKI67, BDH2, GINS1, DYNC2LI1, ADGRE1, IDH2, WIPI1, IKZF4, DPY19L1, EVI5L, COPG2, TFB1M, SLC25A10, ZNF396, PTPN18, SLAMF8, SLC2A8, FAABTP, ELOVL6, CEBPA, IL26, FKBP7, LACTB2, UAP1L1, NDUFB5, ABI3, NAAA, IFITM1, GALK1, PKD2, LMAN1, MSI2, ADCK1, TK1, TJP2, NUDT12, UBE2T, ZDHHC24, EPHA4, DHTKD1, SLC2A13, HDAC9, PFKM, NPTX1, MAP3K20, NDUFA7, PARP14, TRAPPC6A, MAP3K5, CALHM2, HSPB1, PRKCA, BATF3, NECAB3, RITA1, CDC20, CBX8, ZNF620, ESR1, NHLRC1, RPUSD3, VAMP5, IL15RA, HMBS, EEFSEC, EGFR, ERGIC1, ZNF174, TNFRSF8, ERCC2, ZFTA, HAUS1, GCAT, COG8, EEF2KMT, JAZF1, SLX4IP, ACOT8, SLAMF7, AUH, TAX1BP3, CAMK1, NT5DC1, RNF135, DGCR6, SIAE, DAG1, DLGAP1, GYG1, VPS26B, ADAM22, CTSD, CPNE1, CCL5, VWA8, GBP5, THEMIS2, P2RX7, CYB561, ACTN1, CXCL13, SOX12, CTTNBP2NL, POC1A, PYCARD, LRRC45, RTL8C, IRAK1BP1, SPIRE1, NMNAT1, RDX, IL4I1, TIGD5, CENPU, MRPL24, KDSR, ZNF823, TIMMDC1, CTSO, PSME1, APOBEC3C, ECT2, ARHGAP23, RMDN1, GCDH, APOL3, NDRG3, PCSK1N, CORO2A, BRCC3, KIF5A, NIT2, SETBP1, SNRNP25, GCHFR, SMUG1, CPNE3, KL, CXCR6, FBXO32, RASGRP3, STAP2, NAT14, REEP5, TCEANC2, PSTPIP1, BOLA3, BSCL2, RAB40B, EXOSC5, TMEM101, GIPC1, QNG1, INPP4B, FBXO2, SORBS1, ACAP1, HIBCH, NRP1, GATAD1, DUSP6, HSF5, SCOC, HEATR5A, MAGI3, NCEH1, TRIM47, MDH2, ARHGAP11B, SERAC1, MVB12B, KCNQ5, TOR4A, CMTM1, UNG, SPRY1, IFT70A, KBTBD3, CD200R1, TPCN1, HSD17B4, RGS3, CREB3L4, EIF4E3, FOXN3, NR2F6, PRMT1, MEAK7, MRPL34, TESC, BOLA1, EPSTI1, TNFSF10, ACP2, P3H4, ASIC1, ZNF775, NCALD, NFIL3, IFTAP, CARMIL3, DHRS4, PRRT1, SELP, BCR, GATB, RAB3D, NATD1, LRRC28, SNAPC3, TFDP2, PSMG1, IDH1, MAP3K12, H2AC6, PDXP, TRERF1, LDOC1, DUSP29, NRSN2, SARM1, HCAR1, SLA, LLGL1, LAG3, LDAH, ELAC1, FUZ, POLR3GL, UBL7, EHHADH, DUSP3, ENTPD1, CCL7, AKIP1, PDCD1LG2, CIAO2A, DTWD2, TPK1, STX8, CCDC50, PIM2, PCTP, CENPM, ACSF2, CALCOCO1, SLC44A1, FLI1, MT1E, ABCB10, CD109, MCM2, DIXDC1, CSF1, ALDH3A2, BCAS4, TOGARAM2, FAH, SNAP23, RBMS3, MRS2, DALRD3, CETN3, TNFSF15, FOXP4, ENKD1, STAT2, TSHR, HACE1, COQ8A, GNG10, LTBP1, RTN4RL1, USP18, OASL, VIPAS39, PDK2, TASL, IRF5, PAX6, GCSH, CALD1, DMXL2, IFI44L, CD200R1L, FIG4, QDPR, AK3, EFCAB11, KDM4D, CCR6, TTLL1, SIRT4, MT1F, CBLN3, TMCC2, FAM120C, VAV3, SLC29A3, IRAG2, AIMP2, WWTR1, ANO6, ATP9A, PYCR3, GOLPH3L, RCN2, SLC22A4, SLC38A5, NTRK1, PSME2, FSTL3, ATG4C, AGO1, AURKA, FTO, C3orf18, BRI3BP, C12orf60, POLR3K, CLNK, ICMT, SNX14, GRHPR, PDSS2, TMEM44, NR1H3, LY6E, MPP7, GALNT2, CD4, DGKE, PLIN3, PGLS, SLC37A4, SOCS2, HDIP1, BTN3A1, FLOT1, GLE1, TMEM256, NEO1, SEPSECS, CHLSN, GAS2L1, TLCD1, E2F1, CHRNB1, SLC16A11, REEP2, PARP9, IFT140, OSM, HAPLN3, INSR, UROD, TXNDC16, MT1G, MCTP2, NDST1, RWDD2B, MPG, FANCL, IRF4, ARL6, DCXR, SPINK1, SPRYD7, ISG15, LDAF1, ARSB, ATL1, CD52, PIK3C2B, C4orf33, INPP5F, DGCR6L, RYR1, CNP, GJB2, PPOX, HILPDA, ACSS2, NT5C, ADD2, TMEM107, SDCCAG8, PORCN, TCAIM, PLOD1, TRPT1, AKR7A2, TMEM87B, ABHD17C, REX1BD, DNASE2, SH2D1A, SLC17A9, LGALS1, ASL, HES6, IFT43, CYFIP1, GPR19, ZNF627, ZBED8, CDCA5, RAB30, MYO6, IRF8, CGN, PSKH1, SMCO4, ELOVL4, IFITM2, RAB11FIP5, EXOC2, MPV17L2, FCHO2, PRDX3, ACVR2B, CCNB1, KIAA0040, COMTD1, TGM2, RAB3A, AOAH, MRAS, SLC25A42, ZBTB47, DMTN, NRROS, H1-10, SHMT1, TFPT, BCL2L14, NPHP1, SKAP2, SERGEF, NMRAL1, VCL, PLS1, PLD3, SRD5A1, VSIG10, MPND, ACTL10, CDT1, ZNRF1, RAB38, UBE2L6, CD63, ZDHHC21, RGS9, COG4, LACTB, CDIN1, CKB, RAD51AP1, HIP1, ZNF467, SHC4, TBCB, MCOLN2, CLSTN3, VWA5A, LIF, USP13, CHCHD4, TYMS, MRPL40, STYXL1, FAM78A, PLGRKT, MIIP, TMEM120A, EEF1AKMT3, CD99L2, ADRB2, MEN1, RILPL2, RNF144B, TMEM141, APOBEC3G, TSPAN5, SCARB1, COX18, MVP, NADK2, BTBD8, DHRS4L2, ARL4D, MAP3K8, TMT1A, UBE2F, PRDX2, USP5, PLEKHG1, CDHR3, PI4K2B, F2R, NCAPD3, WDSUB1, RBBP9, DPCD, MBNL2, SCAMP5, CPLANE2, TWIST1, RPS6KA5, MTUS1, ADCK5, SPATA33, UEVLD, STAMBPL1, IL2, ORAI1, KIFBP, ZNF443, FGF9, RAB11FIP1, RSU1, GPR180, HVCN1, TSPAN4, MACROD1, ADAP1, PHLPP1, CRAT, HCAR2, CMPK2, ATP8A2, KHK, GPR84, DISP2, VANGL1, PYHIN1, TRIM65, VOPP1, AP1AR, RAB13, SLC26A6, LNPK, SEMA4B, ATG10, LHFPL6, TMEM273, STING1, GSTZ1, LEPROT, ABHD14A, ADISSP, LGALS9C, NHERF1, MPC1, VSIR, FOXP3, LBH, DYNLT2B, CHN1, NLRX1, SLC12A9, IFITM3, LZTS1, INPP1, CUEDC2, RALB, MERTK, KLHDC7B, STIMATE, SH3BGR, CEP68, MAGEF1, PTMS, CCDC141, METTL15, KATNB1, TMTC4, BMAL2, OCSTAMP, HPS3, FCGRT, PARPBP, NEK11, ABHD15, CDC42EP4, LZTS2, TRO, CHCHD6, HOXB4, LIN52, CDKN2C, GZMA, ENDOD1, RND2, CTNNBIP1, B3GNT9, ANO10, IQCH, ETFB, HMGN5, CEACAM21, LHPP, IL12RB2, RAB23, TSPO, SCCPDH, SCO2, ZNF395, TAP1, C16orf54, COL9A2, GPX1, BCKDHB, L2HGDH, CETN2, ZDHHC14, MGST1, DCBLD1, EGLN3, MCF2L, GSE1, AMPD3, DIS3L, ZC4H2, GRK4, FBXO36, LRRN3, RACGAP1, RMI2, CCDC28A, NAA38, TP53INP1, PIP4P2, PHKB, OAF, TRMT1L, SYNE3, BMPR1A, RRAS, ITGB3, CDCA7L, TBC1D8B, THOC3, IL7, POC1B, ZSCAN20, CENPP, UHRF1, OTUD7B, SLC39A11, ZMYM3, LENG9, CTSC, NHSL3, DHRS13, DGLUCY, NDUFB7, ICA1, AHCY, BMF, PHKA1, AMIGO1, SLC66A1, TUBB, PIP4K2B, RPH3AL, PTCH1, ITM2C, C12orf75, HOPX, ALDH1B1, STMN1, FIBP, CORO1B, TSPAN9, DLG3, RNF170, RGS14, SSBP3, RUSC1, TECPR2, TCAF1, BCKDHA, SPATC1L, CTIF, GFI1, PRR12, RIN3, SENP8, GALNT4, USP46, WDFY2, P2RX4, XPO1, FAM43A, LXN, SAMD14, OAS1, MIS18A, DENND3, FGGY, SH3BGRL, CPEB3, AJM1, FBXO6, IL18RAP, NPRL2, MREG, PGM1, TNFRSF11A, CCDC51, PPARA, AGAP1, EIF2AK4, ARRB1, SQOR, PPT2, ACOX3, INKA2, BRD3, TMEM14C, IFT81, SAP30, APOLD1, ST6GAL1, ASRGL1, TRIM35, CDK2AP2, PODXL2, SMC2, MAF, MKS1, SLAMF1, PXMP2, PNPLA4, LYPLA1, HEBP1, C20orf96, WWC1, TMEM216, NUCB1, E2F7, THAP8, PEMT, LSS, LIPA, SPATA6, NDUFB10, MPST, CPNE2, DTD1, WAS, TIAM2, HMMR, TFAP4, ZNF599, RTN3, UNC13D, EMILIN2, SLC25A11, OSBPL1A, CRYL1, HYCC1, HCAR3, C1orf21, AFF3, IQCK, ID2, SLC25A12, LYL1, AACS, EVC, PGPEP1, RAP1GDS1, HYLS1, ZFYVE28, GBP2, COMMD4, WDR54, STX7, TTC8, METTL26, PMVK, CARD19, ELP4, SLAMF6, CLDN12, GBP4, POFUT3, FBXL16, PCCB, CEP55, NACC2, XYLT2, RPA3, GTF2H5, CEP128, KBTBD7, FARS2, HMGN3, MAGI2, TTLL11, WFS1, ASF1B, ATP10A, DPYSL2, ZNF358, PTPN13, NIPAL2, RNASEH2A, AMER1, ATP8B4, AMPD2, PRG4, TMEM192, ACAT1, ST6GALNAC2, SPECC1, LPCAT1, ENOX2, TUBG1, CORO6, CD300A, PIK3R5, ANKRD46, CXXC5, HEATR5B, MINDY2, GLRX2, ATOX1, CCDC136, MCCC1, RRM2, GRK5, SUFU, VMA22, NUDT16, ENTREP3, PSMB9, PDZD11, DENND6B, HPGD, TSPAN3, LRRC61, NPTXR, ZBTB12, TMEM9, ITPRIPL2, NABP2, ANKRD22, CFL2, STOML1, RIN1, CCND3, GRINA, IFIT2, ATP6V1A, TEAD3, TSEN54, CPNE8, SELL, MAT2B, SLC5A3, CKAP2, UST, DNAJC18, WDFY1, SSTR2, MAD2L1, MRPS34, TPRN, CCDC102A, ALAD, TRIM46, NIBAN2, PRMT7, NAP1L3, SLFN13, TNFAIP8, DBI, ALDH5A1, FLYWCH2, RENBP, TRIQK, ACAN, RND1, ZHX3, QPRT, RTP4, OCEL1, ZNF43, SECTM1, ZFHX2, SAMD9L, MYL6B, EVA1B, FSIP1, PLSCR1, CD276, TEC, TMEM204, ITPK1, CD68, SPIDR, RHOBTB2, ECH1, ACOT7, SLC22A15, BUB1B, TCEAL8, NAGLU, MDFIC, PARP10, PSMB10, DTD2, CD226, PTPA, MAN1C1, BCL11B, HTT, OGG1, SHLD1, ADPRH, PIGX, MT2A, ATP10D, SLC25A24, SDHAF4, AIFM1, LPCAT4, SCARF1, MAST2, EFNA3, PCCA, CTSH, SH3BP1, SLC2A1, TIPE2, AFF2, GRN, GREM1, CKS1B, CD2, CHST2, NUB1, AGFG2, BIVM, NICN1, ATOSB, ZNF362, NPC2, GNG8, DUSP23, GALK2, ITFG1, ZFP64, EDARADD, SLC27A2, FLOT2, AKR1B1, SLC35D2, THRA, TBKBP1, TMEM53, SSBP2, EPHX4, PARP3, ZNF133, ATG9B, NEK6, AHDC1, S1PR5, ZNF253, INKA1, TRIM69, NBN, TRIM14, SAXO6, TBX21, PNPO, CA11, SH2D3C, ANTKMT, MCC, APOL1, ZNF74, MINDY1, MGMT, GIMAP6, PPA2, OTUB2, KATNAL1, TMEM51, MTCL3, PLA2G4C, MXD4, ABAT, MAD2L2, JAK2, MSRB2, IMPACT, CCR5, SNX17, DLGAP3, ZNF425, ZRANB3, SLC4A10, TMTC2, TEX264, SNX33, ECHS1, RNF130, LEPR, ELOVL1, CACYBP, CCDC34, ZMAT5, ARHGEF9, RUMY2, SYP, ACAT2, BCL2L1, S100PBP, USP51, PTCD2, STK39, ERI2, ITGB7, STAT1, RSAD2, GJB6, THEM6, ARL2, SLC27A1, PLEK, XYLB, HRH2, FAR2, PLXNC1, CTSS, EXD2, CD47, LAMB3, KIF23, IFI30, SUMF2, SYT11, F5, ERAP2, MTHFD1, TBC1D24, DACT3, NUP37, ADCY9, UROS, CD274, CAMKMT, PDIK1L, ORMDL3, MYB, CSF2, TYMP, APPL1, DUSP7, CPM, NFU1, ACP5, FAM185A, ETV4, ADORA2A, POFUT1, TRABD2A, TAGAP, PAPSS1, ABHD6, ARL15, ATP5PF, PHPT1, GYS1, DNAAF10, MPZL1, RFLNB, SRD5A3, SORD, RAPGEF3, SMIM29, ASAH1, NUGGC, TNFSF12, JOSD2, LRP5, DYNLL1, KIF18A, SMYD3, MAP3K7CL, TAB1, APRT, BNIP3L, HDDC3, TNFRSF9, KAT2B, PTPN12, PLEKHN1, SIT1, MAP4K1, ZDHHC12, CHST12, SAMHD1, KLHL22, TAGLN2, EHMT2, CCDC69, ZSCAN2, CC2D1A, MORN4, MYOF, TTLL12, MAPRE3, IRF9, ACTR1B, ANKRD13B, NOD2, MOSPD3, SLC43A2, CEACAM1, GAMT, ACAA1, CXCL3, HLTF, ASB2, UNC93B1, BDH1, NDUFS8, GALE, PACS1, PFKL, SOCS1, TTC7A, NEFL, DERA, DECR2, ARHGAP11A, LAIR1, DEMA1, LIPE, NUDT18, KSR1, MSRA, DTYMK, CNPY2, AIM2, TSPAN17, PPP2R2B, WASHC3, NAGS, EOMES, PXDC1, SKA2, UBE2C, PIAS3, FH, COA3, KLC3, SOD2, SCFD2, SLC16A7, CCNE2, TMEM231, GATD3, MMACHC, FKBPL, CEP57L1, GLRX, KYAT3, TTC38, SIPA1L2, MAP10, PDE6D, NUF2, HPDL, UNC13B, ADAM15, PPM1K, STAT5A, DTL, BTN3A3, SPINDOC, OSGEPL1, PRPSAP1, IRS1, CDCA7, NIPSNAP1, MIEF2, PCBD1, IL1R1, DCTN3, NHS, CPPED1, ARL3, GMNN, SOCS3, SERPINH1, FSD1, DOK4, SLC46A1, C8orf82, ACADS, FBXO4, PARVB, LSP1, FABP5, DCAF11, KIAA1671, GPR171, CLIC5, NCAPG, SNX24, CRTAM, ALG1, HEATR6, GSDMD, TIFA, CDIPT, TTK, TMEM121, TIMELESS, HERC5, SPA17, GLMP, PKN3, PTGER2, PGM2L1, PDE9A, GNAO1, CNNM2, CAPN1, ST3GAL4, GM2A, NEDD8, PRXL2A, SSBP4, TMEM134, ICAM1, IKBKE, MOCS1, PMS1, ETV5, PRAG1, COLGALT2, NHLRC3, CD320, MPP1, UBA7, RIGI, LGALS9, BCL2L11, IKZF3, MAGIX, SHPK, SLC66A3, GALM, TCAF2, DTHD1, ZNF768, CCR2, CASKIN2, NME2, CSTPP1, DNAJC6, MTCH2, HDGFL2, CILK1, B4GALT6, POGLUT3, KLRG1, CPOX, TNFSF13B, RHOC, BBS12, UQCC2, ZYG11B, TMEM14A, F8, H1-0, AMOT, DAPP1, PIK3R3, PFKFB4, STN1, CTTN, DNAJC28, STK3, WDTC1, DISP1, AGPAT2, MELK, IL18R1, ABTB3, PALB2, FUT8, MVB12A, GIMAP5, HECW2, GBP1, PEX7, SLC25A23, OAS2, NUDT7, ETFA, RAB27B, EEF1AKMT1, RBFA, PSMA8, CCDC134, CNPY4, MAN1A1, DFFB, CAPNS1, DYNC2I2, NFE2L3, ROGDI, R3HDM1, PIK3R2, IFT38, TRIM25, TMEM25, TCEAL1, RRBP1, COA7, PGAM1, FBXL20, PARP4, CMC1, PRICKLE4, ENG, AMDHD1, GDPD1, CEP97, PAQR7, STOM, CROT, MIPEP, FBXO27, CRYZ, PRADC1, TRAF3IP3, AFMID, SLC9A7, SLC30A4, SLC50A1, HSD17B1, ANXA6, PIGN, PHETA2, NME3, MBOAT1, NDUFV1, JAML, MRPS6, ITGB2, CERS4, COPRS, DEPDC1B, NAGA, HEATR3, XAF1, IFNLR1, DOCK7, IL2RB, SLC35D4, SPATS2L, ZSWIM5, TDRD3, STRIP2, PRCP, TOR2A, TMED8, CHRNA5, P2RY14, ITGA1, CASP1, CPNE5, INPP5D, NEFH, IL23R, CFDP1, PUDP, KCNN4, GMDS, GPD1L, C17orf58, LGALS3BP, FSD1L, CKLF, EPS8L2, CD3G, FANCE, TK2, CTDSPL, POGLUT2, CAPN12, MYBL1, ADAM8, PLPP6, PIP5K1B, FXYD1, AP1S1, CDK19, KLHL8, TTC13, DSCC1, MAP4, ADA, SPIN4, PCYOX1, NAA10, SIPA1L3, PRICKLE3, BST2, MANBA, FAM216A, YIF1B, SV2A, RPS6KA1, ARMC9, LGALS3, NIPAL3, SLAIN1, HMGCL, SALL2, TPRG1, TESK2, PAWR, ARFIP1, ALPK1, PSMB8, NOS3, MCM10, CAMK2D, ANKRD33B, AGTRAP, CKAP2L, PRIM1, GALR2, CPSF3, RIMOC1, ALPK2, NCAPH, MTMR4, STMN3, SLC25A43, ARSD, GLCCI1, PPP1R3D, USP49, PANK1, NFIA, UBL4A, PHF21A, ETV7
Column: pone.0140049.s006.xlsx-PMA_DE_genes-Up-regulated

Genes (143): MAP3K8, C3orf18, ITGAM, EOMES, HLA-DQB1, IL12B, TNFRSF18, P4HA2, YRDC, RBKS, CISH, MAML2, MACROD1, SIRPG, TUBG1, CD80, HSPE1, FEN1, PTPRJ, DEF6, SMAD7, KCNH4, BLM, IL6, MYL6B, CENPE, IL12RB2, ERBB3, CTSH, PRDM1, PACSIN3, LSM2, ZPBP2, MEX3A, IL4, TYMP, DCLRE1B, KIF5A, PDGFB, SOCS1, SLC11A1, BACH2, IRF5, CENPO, SPI1, SBK1, IL5, GSN, LTA, TBX21, IL13, IL7R, ALDH2, NFIL3, OSM, IL23R, GLIS3, CDK2, AUH, TLE3, ACOT7, RGS1, FIGNL1, CFB, BATF, LIME1, ICOSLG, IL21, TAS1R3, PITPNM2, BCL9L, KIF11, NT5DC2, PKIA, TCAP, SLC16A10, CIMAP1B, CCR9, IL33R, MERTK, MAF, LIF, STIP1, TSPAN14, ZFP36L2, WDFY4, CYP27B1, CD5, IL1R1, PTGDR2, CSF2, LY9, HSPD1, IL15RA, NABP2, GRB10, JAK2, SLAMF7, TRAIP, OIP5, FBLN7, CCR1, YPEL3, EVI5, CTSW, CD226, TMPRSS3, CAMSAP2, IL2RA, P2RY10, SIRPB1, IL3, IRF7, TUBB, IL1R2, OCIAD2, PLAGL2, BUB1, TNF, TNFRSF4, NUSAP1, IL7, NCR3, POP7, CTLA4, IFNG, PSMC3IP, TCF7, TCF19, HYAL2, DACT3, NOL4L, MUC1, FADS3, LRP11, ANKRD55, POGLUT3, CD6, SCNN1A, LONRF2, SLC35G2, FCMR, IL18RAP
Column: pone.0140049.s012.xlsx-Sheet1-Gene
Caption: (145 out of the 1069) had been linked to at least 1 or more (**S9 Table**)  Genes differentially expressed between our coeliac samples and controls that have been genetically associated with other immune diseases.(XLSX)  Click here for additional data file

Paper: PMC4596691
